Paper: PMC8762882
Source: Rummagene, which extracts columns of genes from supplementary tables. Genes are given as human symbols even where the study used another organism, and not in the table's order.

Column: 12943_2021_1482_MOESM5_ESM.xlsx-Proteins_identified_by_MS-Gene_names
Caption: spectrometry (MS) analysis. We successfully enriched an array of potential binding proteins (Supplementary Table S**5**)  Additional file 5
Genes (670): AARS1, ABCE1, ABHD10, ACAD9, ACADVL, ACAT1, ACBD3, ACOT13, ACOT9, ACTBL2, ACTN1, ACTN4, ACTR2, ADH5, ADSL, AHCY, AHNAK, AIFM1, AIMP1, AIP, AK2, AK4, ALDH16A1, ALDH18A1, ALDH7A1, ALDH9A1, ALDOC, ALYREF, ANPEP, ANXA1, ANXA11, ANXA3, ANXA6, AP2M1, AP3B1, AP3S1, APEX1, APMAP, APOL2, APRT, ARF4, ARF5, ARFIP2, ARG1, ARHGAP1, ARHGDIB, ARPC1B, ARPC2, ARPC3, ASAH1, ATAD1, ATL3, ATP1A1, ATP1B1, ATP2A2, ATP5F1C, ATP5F1D, ATP5ME, ATP5MF-PTCD1, ATP5MG, ATP6V1A, ATP6V1B2, ATXN10, AZGP1, B2M, BAG2, BCAP31, BLMH, BLTP2, BLVRA, BPIFB1, BZW2, C19orf12, C1QBP, C1orf122, CACYBP, CAD, CALB2, CALML5, CAND1, CAP1, CAPNS1, CAPRIN1, CAPZB, CASP14, CAVIN1, CAVIN3, CBX3, CCT3, CCT4, CCT6A, CCT7, CCT8, CD151, CD44, CD47, CD59, CDC37, CHCHD3, CHTOP, CILP, CKAP4, CKAP5, CLIC1, CLIC4, CLTC, CNN2, COPA, COPB1, COPB2, COPE, COPZ1, CORO1C, COX4I1, COX5A, COX5B, COX6C, CPD, CPNE1, CPOX, CRABP2, CS, CSE1L, CSNK2B, CSTB, CTNNA1, CTPS1, CTSC, CUTA, CYB5R3, CYBA, DAD1, DARS1, DBN1, DBNL, DCD, DCXR, DDB1, DDOST, DDX1, DDX17, DDX39A, DECR1, DEK, DERA, DHX15, DHX9, DKC1, DLST, DMRTA1, DNM1L, DPM1, DPM3, DPYSL2, DRG1, DSC1, DSG1, DTD1, DTYMK, DUT, DYNC1H1, EBF2, EBP, ECH1, ECHS1, EEF1D, EEF1G, EEF2, EFHD2, EGFR, EHD1, EHD4, EIF2A, EIF2B4, EIF2S1, EIF2S2, EIF3E, EIF3I, EIF3L, EIF3M, EIF5, EIF5B, EIF6, ELAVL1, ELOC, ENO1, EPCAM, EPPK1, EPRS1, EPS8L2, ERH, ERO1A, ERP44, ETF1, ETFA, ETFB, EXOSC4, FABP5, FAM120A, FAM162A, FARSB, FASN, FASTKD4, FAU, FBLL1, FDPS, FEN1, FGA, FH, FKBP3, FKBP4, FLNA, FLNC, FSCN1, FUBP1, G6PD, GAP43, GART, GATD3, GBP1, GDA, GET3, GFUS, GLRX3, GMPS, GNPDA1, GNPNAT1, GOLPH3, GOT2, GPI, GPRC5A, GPS1, GRHPR, GRPEL1, GSDMA, H1-5, H2AC21, H3-7, HADHA, HADHB, HES7, HIBCH, HINT1, HK1, HM13, HMGB2, HNRNPAB, HNRNPL, HSD17B10, HSD17B12, HSD17B4, HSPA8, HSPD1, HSPH1, HYOU1, IDH3A, ILF2, ILF3, IMMT, IMPDH2, INF2, INTS8, IPO7, ITGA2, ITGA3, ITGB1, ITGB6, ITPA, JUP, KARS1, KHDRBS1, KHSRP, KLHL11, KPNA2, KPNB1, KPRP, KRT1, KRT14, KRT6B, KTN1, LAMP1, LASP1, LBR, LETM1, LGALS1, LGALS3BP, LGALS7, LIMA1, LIMS1, LMAN2, LMNA, LMNB1, LMNB2, LRPPRC, LRRC59, LSM6, LTA4H, LYZ, MACROH2A1, MAOA, MAP2K1, MAP4K3, MAPK1, MAPRE1, MAT2B, MBNL1, MBOAT7, MCM4, MCM6, MDH2, MGST1, MIF, MRPL1, MRPL10, MRPL14, MRPL16, MRPL18, MRPL27, MRPL38, MRPL39, MRPL4, MRPL48, MRPL53, MRPS23, MRPS24, MTAP, MTCH2, MTHFD1, MTHFD2, MTHFS, MTX2, MYDGF, MYH14, MYH9, MYO1C, MYO7A, NAA15, NCCRP1, NCEH1, NCSTN, NDUFA12, NDUFA13, NDUFA9, NDUFB11, NDUFB4, NDUFS1, NDUFS2, NDUFV2, NFKB2, NLN, NME1, NNT, NONO, NPC2, NPEPPS, NSDHL, NSUN2, NUCLEOLIN, OAT, OCIAD2, OXSR1, P4HB, PA2G4, PABPC4, PABPN1, PAFAH1B3, PAICS, PARP1, PC, PCBP1, PCCA, PCDHB2, PCMT1, PCNP, PDCD10, PDCD6, PDHA1, PDHB, PDIA3, PDIA6, PEF1, PFDN1, PFDN2, PFDN4, PFKP, PFN1, PGAM5, PGD, PHB2, PICALM, PKP1, PLEC, PLIN3, PLP2, POF1B, POLR1C, POLR2H, POR, PPA2, PPAT, PPIC, PPID, PPIF, PPM1G, PPP1CA, PPP2R1A, PPP2R2A, PRDX1, PRDX3, PREX1, PRKCSH, PRKDC, PRMT5, PRPF19, PRR14L, PSMA2, PSMA3, PSMA4, PSMA5, PSMA6, PSMB1, PSMB4, PSMB5, PSMB6, PSMB9, PSMC1, PSMC2, PSMC3, PSMC4, PSMC5, PSMD11, PSMD12, PSMD14, PSMD3, PSMD5, PSMD6, PSMD7, PSME1, PSME2, PSMG1, PSPC1, PSPH, PTBP1, PTGES2, PTPN1, PURB, PYCR3, PYGB, QDPR, RAB10, RAB14, RAB1A, RAB5C, RAB7A, RAB8A, RACK1, RALA, RALY, RAN, RANBP1, RARS1, RBCK1, RBP1, RCC2, RDH11, REEP5, RELA, RFC2, RNH1, RPL10A, RPL11, RPL13, RPL14, RPL15, RPL18, RPL18A, RPL19, RPL21, RPL22, RPL23, RPL23A, RPL27, RPL28, RPL29, RPL30, RPL31, RPL32, RPL34, RPL35A, RPL36, RPL37, RPL38, RPL4, RPL5, RPL6, RPL7A, RPL8, RPL9, RPLP2, RPN1, RPN2, RPS11, RPS12, RPS13, RPS14, RPS15, RPS16, RPS17, RPS18, RPS19, RPS20, RPS21, RPS23, RPS24, RPS25, RPS27, RPS28, RPS3, RPS3A, RPS4X, RPS5, RPS6, RPS7, RPS9, RRAS2, RRBP1, RRM1, RTCB, RTN4, RUVBL1, RUVBL2, S100A10, S100A14, S100A8, S100A9, SBDS, SBSN, SCAMP3, SCCPDH, SDHA, SEC22B, SEC23B, SEC24C, SEC61B, SEC62, SEMG1, SERPINB6, SERPINH1, SF3A1, SF3A2, SF3A3, SF3B3, SF3B6, SFN, SFPQ, SFXN1, SKP1, SLC16A3, SLC1A5, SLC25A1, SLC25A10, SLC25A24, SLC25A5, SLC25A6, SLC2A1, SLC35F3, SLC39A7, SLIRP, SND1, SNRPA1, SNRPD1, SNRPD2, SNRPE, SNU13, SNX2, SNX5, SOD2, SPCS2, SPCS3, SPTAN1, SPTBN1, SPTLC1, SRI, SRP14, SRP54, SRP68, SRPRB, SRRT, SRSF1, SRSF10, SSB, SSR1, SSR3, SSRP1, STOML2, STRAP, SUCLG1, SUGT1, SUMO2, SURF4, SYNCRIP, SYNGR3, TACSTD2, TAGLN2, TALDO1, TARS1, TCEA1, TCP1, TF, TFRC, TGM1, TGM3, TIMCC, TIMM29, TLN1, TMED10, TMED9, TMEM109, TMEM123, TMEM256, TMX1, TOMM34, TOMM40, TOMM70, TPD52, TPT1, TRAM1, TRAP1, TRAPPC3, TRIP13, TTN, TUBA4A, TUFM, TWF1, TWF2, TXN, U2AF1, U2AF2, UBE2M, UBE2V2, UGP2, UPP1, UQCRC1, UQCRC2, UQCRQ, USO1, USP14, USP5, VAMP8, VAPA, VARS1, VDAC1, VDAC2, VDAC3, VMA21, VPS26A, VPS33A, WARS1, WDR5, XPO1, XRCC5, YARS1, YKT6, YTHDF3, YWHAG, YWHAH, YWHAQ, YWHAZ, ZMPSTE24, ZNRD2
